Paper: PMC11088699
Gene lists read by software from the paper's tables and supplementary files (Rummagene). Names were converted to human gene symbols, whatever the organism studied; row order is not kept.

Column: 41467_2024_48111_MOESM1_ESM.pdf-6-Target
Genes (5): GAPDH, LIN28A, NANOG, POU5F1, SOX2
